Paper: PMC6072708
Source: Rummagene, which extracts columns of genes from supplementary tables. Genes are given as human symbols even where the study used another organism, and not in the table's order.

Column: 41598_2018_Article_29952.nxml--Gene_Name
Caption: to a family with PTC with two distantly related cases (sample no. 2 and **3**)  Overview of the 7 top-ranked germline variants detected in the PTC familyC1orf27FAM129AZBTB41CPXM1KCNE3ARNLK
Genes (7): NIBAN1, KCNE3, ZBTB41, CPXM1, NLK, AR, ODR4
